Source: Rummagene, which extracts columns of genes from supplementary tables. Genes are given as human symbols even where the study used another organism, and not in the table's order.

Genes (334): RPS27A RPL4 DDX17 KRT80 KRT77 CCT6A PSMA4 PSMC2 ATXN2L EEF1G RPS23 EIF5A GAPDH RPS18 VIM HPRT1 POLR2E RAB7A KRT6C WDR18 RPS17 MYH10 EFTUD2 HDAC1 RPL24 TUBB CACYBP TUBA1A RPL18A FLG2 CDC73 HNRNPM EIF3D CPNE3 LDHB PSMC4 HNRNPL RPL15 ZKSCAN8 PDHB ARPC1B CDC37 DNAJC7 KRT1 RPL10A CCT3 EEF2 CLIC1 DCAF7 PRPS1 GNAS XRCC5 EIF3L ZNF629 DNAJB6 TGM3 GNL3 PGK1 RPS6 RPL7 IARS1 PRDX1 TUFM ASNS EIF3G SF1 ACTG1 DDX3X HSPA1B ARPC1A TARDBP BUB3 NONO CLTC PSMD3 EIF3F THOC3 MRI1 TXN BOLA2 ETFA CHERP PDCD6IP WDR33 PAFAH1B1 DIS3 EMD RBM39 RPS15A RPL35A WDR1 RACK1 HNRNPD RPS10 MCM4 RPL7A RAN PFN1 H2AC14 RPL27A UBE2M MAGED2 COTL1 RPL13A PSMA7 RPL18 KRT78 SUMO2 SFXN1 CLINT1 YY1 PKM RPL32 RPS11 FDPS RPS3A ABCD3 HNRNPH1 ARPC4 SERBP1 YTHDF2 XRCC6 RCC1 SF3B6 EIF2S3 MATR3 RPL19 TUBB4B HRNR CFL1 ZNF771 HNRNPDL PHF6 RPLP0 SLC25A5 AMOT FBL IK RPL23 RPL11 RPL21 RPL14 ACOT7 RPL36A POLR1C ILF2 ATP5F1A MYH9 RPS4X RPL23A ACP1 PA2G4 IQGAP1 AHCY PSMC3 KPNA2 PSMA5 RPS14 RPL3 RPL9 NUP107 KRT10 TLE3 KHDRBS1 PHGDH RPL26 ZNF768 IRS4 SNRNP200 POLR2A ZC3H11A MCM6 SBDS DHX15 YWHAZ RAB1A RPL28 ELOA ELAVL1 PHB2 ABCE1 PSMA1 ABCF2 CAPZA1 EIF4A3 KRT9 SLC25A3 TSPYL1 CHTOP AP2M1 TRIM28 KRT2 TRIM41 SFPQ PRPF19 MCM3 SMC4 CCT5 ACLY SMU1 RPL13 EEF1A1 EIF3I LBR PGD RPL12 H3C15 RPS24 HNRNPK CDC5L ZNF574 H4C1 RBM4 PSMA2 HSP90AB1 RPS19 PHB1 TP53 H2BC26 RPS3 KRT5 KHSRP DSP CCT8 SUPT16H RPS8 EIF3C RPL30 CCT7 CAD PSMA3 SLC28A1 HSPA8 TOP1 RPL10 YTHDC1 LDHA PRPF8 DDX6 RPL17 KPNB1 RPS7 NOP58 POLR2B MORF4L1 RPS25 ZNF160 PYGL COPA VCP ATXN2 RBM14 RPL22 RPS27 SND1 EIF4A1 RPA1 NXF1 CCT2 RBBP7 JUP ALDH9A1 DHX9 TBCB CCNT1 RPL37A C1orf35 EIF2S1 PSMC1 FASN PARP1 TCP1 RPL8 HNRNPC CDC45 KRT16 PSMB1 RPL6 RPS2 CPSF7 DDX39A MCM5 PCNA U2SURP RPL34 RPS9 PRDX6 UBXN1 DLD RPL5 KRT14 DNMT1 HNRNPU EPRS1 FARSA MTHFD1 CDK1 TAF2 HNRNPF SAE1 PRKDC CCT4 DDX5 RPL27 HNRNPA0 RPS16 RPS13 PPIA RPS20 ARF1 HSPB1 ENO1 HNRNPA1 PSMB5 RADX MCM7 DSG1 PDHA1 ALDH18A1 SF3B1 SHMT2 ARCN1 DYNC1I2 FARSB DARS1 TRA2A GMPS SRM NAA50 PCBP1 RPL38 TARS1 ATAD3A RPL35
Column: 41467_2025_59129_MOESM6_ESM.xlsx-Supplementary_data_4i-Unnamed_6

Genes (36): HNRNPU RPS6 RPS27A RPL18 RPL3 IQGAP1 EIF4A1 RAB1A RPL7A RPL9 RPL6 RPL28 POLR2A RACK1 EPRS1 RPL11 PDCD6IP RPL36A CYCS RPL24 CLTC RPS11 POLR2B PRKDC PRPF8 AMOT RPL34 RPL26 CCT4 RPL15 LDHB CDC37 RPS9 MYH9 SMC4 U2SURP
Column: 41467_2025_59129_MOESM6_ESM.xlsx-Supplementary_data_4ii-Unnamed_5

Genes (727): DCAF1 UBL5 RNF139 TAX1BP1 TRIM23 HECW2 UBR2 AREL1 FBXL16 NSMCE2 PEX10 PSMB7 RNF44 UBE3B MTOR PCGF6 MAFK SAE1 CHFR USP47 SIAH3 FBXO8 UBE2C MAGEH1 UNK RNF181 UBR3 FBXO28 CAND2 HDAC6 TBC1D1 FUS SENP3 TBL1X ZMYND11 SKP2 ASB15 MAGEA3 UBL7 UBA2 CBLB FBXO3 HERC3 FBXO5 TRIM13 SENP1 NHLRC1 TNIP2 SMURF2 MARCHF7 VPS11 OTUD7B TNIP1 CDC16 UEVLD HLTF SUMO2 FBXO2 ANAPC13 FBXL4 MAGEA1 PSMB11 GSK3A UBE3A USP50 UHRF1 FBXO45 PAN2 TRIM35 USP38 FBXL6 FEM1B BAZ1B CHD6 KLHL12 BIRC6 RBBP6 USP27X FBXW10 RC3H2 CUL4B RNF19A ATE1 UBE2O RNF7 UFSP1 LMO7 HUWE1 ATG2B SIAH2 ASB8 TRIM6-TRIM34 MARCHF6 UBR4 PELI1 ATG13 UBE2L3 SOCS4 VPS18 UBE2L6 EPN2 USP29 USP25 FBXL14 LRRC41 CUL9 MED8 MKRN1 BAP1 USP43 MGRN1 HERC2 SIAH1 CBLC FBXO41 RNF11 RNF111 KLHL36 RNF10 UBE4B OTUD3 STBD1 ASB17 UBA5 ASB2 UBE2H ANAPC11 TRIM25 RNF141 FBXL17 ZC3HC1 RICTOR ATG10 ZFAND3 ANAPC1 BRCA1 USP16 SENP7 YOD1 USP13 RNF144B MAP3K1 TRIM63 GAN UBE2QL1 SQSTM1 MPND RNF13 RNF220 MYSM1 FBXL20 EIF3F MARCHF8 UBE2Q2 ATG4C HECTD3 RNF4 SHPRH ZNRF4 CUL3 LNX2 KDM2B MYLIP MUL1 FBXL5 ATG9A UBE2D2 USP5 SOCS6 OTUD6A RAPSN ZYG11B TRIM9 FBH1 PRKN HERC1 SHH TRIM42 TP53INP1 PLK3 UBE2G2 SHARPIN USP24 TBL1XR1 LONRF1 PSMB2 UBE2T ATG4B USP10 STAMBP AUP1 RNF122 RASD2 MAGEL2 DPF1 DTX4 FEM1A ATRX USP21 USP14 KMT2C ANAPC2 DET1 NOSIP EIF3H FBXW11 NEDD8 TNFAIP3 USP45 DTL TRAF5 EDEM1 SENP5 SPOP PJA2 ZFAND6 MIB2 TPT1 USP8 TRIP12 CDC34 TRIM36 FBXW4 WSB2 UBE2G1 RNF39 LRSAM1 COPS5 RNF114 ASB16 RNF168 TAF1D UHRF2 PHF7 SOCS1 RNF34 AKTIP UCHL1 ASB5 CDK1 SH3RF2 RNF14 HACE1 USP37 UBA6 FBXO4 RNF115 UBE2J1 RNF152 ARIH2 MRPL49 ATG4D DPF2 ITCH OTULINL SENP6 PML FBXL8 SENP8 NSD3 USP1 WSB1 TRIM6 ENC1 ASB7 CDCA3 USP17L10 ZFYVE19 RCHY1 RNF5 PSMA6 UBE2E3 MAGEE1 HECW1 FBXO33 UBE2U CUEDC2 WIPI2 DZIP3 UBE2Q1 RAB40C SOCS3 LNX1 UBE2D3 TRIM10 DCUN1D2 AMFR UCHL3 MYCBP2 CISH ANAPC4 DTX3L GSK3B MARCHF11 CDK2 G2E3 ASB1 BNIP3L RNF150 ANAPC5 RAD23A RABGEF1 CBLL1 ANAPC7 USP9X GCLC FBXO24 DVL2 ATG2A MKRN3 DCST1 BTRC FBXO6 STAMBPL1 PDZRN3 ZNRF1 LONRF3 SMURF1 P4HB OTUD7A PSMB9 PEX12 UBE2R2 PSMA3 UBE2E1 FBXW8 USP54 WWP1 CUL5 ATG5 ASB13 FANCL DDB2 CGRRF1 MDM2 COPS6 BRCC3 VHL USP42 MTAP MAGEB1 CBX4 TRIM46 RNF166 RNF135 UBXN7 BAZ1A USP18 TRAF6 ZFPL1 RLIM TRIM41 FBXO9 ATG7 UBE2B KLHL20 ASB11 CNOT4 ANKIB1 TRIM7 FBXO11 FBXO7 CAND1 USP36 CACUL1 DDA1 USP15 TRIM55 MAGEF1 MAGEB3 RNF125 CTNNB1 UBA1 KCMF1 UBE2S MPI RBCK1 ASB18 TRIM17 GLMN GPT2 RNF6 BIRC3 WWP2 UBE2D1 NAE1 PPIL2 COP1 TTC3 CUL4A BRAP USP3 STUB1 PLK4 MAGEB4 UBE3D OPTN TRIM27 UBE2V2 TRAIP FBXO42 ASB14 UFC1 SOCS5 TRIM38 RNF138 ASB9 UBXN6 RNF121 UBE2W DTX2 RNF31 RNF38 CDC26 CHMP3 TNIP3 PSMB10 GABARAP TRIM3 USP28 RNF40 EPN1 USP12 RNF130 RANBP2 MAGEA8 FBXO16 RNF133 MALT1 HECTD2 SPSB4 KLHL9 PRPF8 PEX2 GABARAPL1 FBXW5 CACYBP TRIM54 RNF167 WDR5B RNF8 TRIM32 MAN1B1 FBXO15 ZRANB1 UBE2V1 UBR1 FBXO40 MID1 UFSP2 FBXO32 PSMD14 UBE2F N4BP1 SPSB1 RNF182 IKBKG USPL1 USP22 CUL2 USP46 UBE2A NFX1 UBXN4 USP35 BTBD1 RAD23B UBE2D4 FBXO46 PSMB5 TRIM39 PSMA7 UBOX5 PRPF19 PLK5 USP32 ATG16L1 USP7 ATG9B UBE3C RNF183 RAD18 RNF123 TRIM2 UBAP1 FAF1 MARCHF1 MARCHF2 ASB6 RNF25 RNF26 GGA1 FBXO36 USP30 RAF1 FBXL7 RFFL UBD USP39 PSMD7 VPS8 MID2 MNAT1 PLK1 MARCHF5 TBC1D25 TATDN1 HERC4 FBXO44 USP31 FBXL2 TRIM21 FBXL13 USP9Y TP53INP2 PSMB1 SKP1 PSMB8 FYCO1 PSMB3 MAP1LC3A PSMB4 RNF126 USP34 FADS1 FZR1 MTBP TRIM45 ATXN3 UBE2K PIAS4 SENP2 PHRF1 UBE2M SH3RF1 NBR1 BARD1 NDN DCAF15 CBL MAGED2 ZYG11A ELOC FBXL15 FBXO43 TRIM68 ARIH1 FBXO25 TBC1D5 TRIM62 RNF2 CLTC UBR7 HIPK2 RNF20 UBR5 PSMA8 USP48 RSPRY1 RNF24 SUGT1 ART1 RAG1 RNF170 ATG14 OTUD4 FBXW2 USP40 PIAS2 RNF169 HERC6 BABAM2 RB1CC1 SPOPL ATG3 USP19 UBE2J2 CDC20 SUMO3 RNF217 SPSB3 PIAS1 MAGEB2 TOLLIP SOCS2 JOSD2 COMMD3-BMI1 ATG101 ASB12 RBX1 RNF216 FBXL3 MAGEA10 XIAP PARP11 ASPSCR1 DTX1 PIAS3 FBXW7 DDB1 PCGF3 NEURL2 SYVN1 PSMA1 ASB4 NEDD4 OTUB1 FBXL12 RNF128 WIPI1 MAGED1 UFD1 SPSB2 PJA1 RNF19B RNF186 TRIM26 USP11 PSMB6 E4F1 USP4 USP26 OTULIN OTUB2 UBAC1 ATG16L2 SUMO4 SLC10A4 BECN1 CBX8 FBXO21 NEDD4L USP2 DNAJB2 FBXO22 PSMA4 RNF144A KLHL13 PLK2 UBXN1 MAGEA6 MDM4 PSMA5 RNF32 IRF9 TOPORS CUL1 CYLD TSG101 MIB1 TRIM11 UBE4A OTUD6B ATG12 CCNF SOCS7 CUL7 PSMA2 TRAF4 USP33 TRIM24 VCPIP1 TRAF2 FBXO34 PDZRN4 MAPK15 BIRC7 CALR FBXO31 UBE2I TRIM8 KDM2A RNF41 ANAPC10 MEX3C FBXO17 ETFA TRIM56 VPS41 UCHL5 PAK6 RIT1 RNF149 CDC23 RNF146 NSFL1C USP53 TRAF7 FRK OTUD5 FUNDC1 HECTD1 PSMD4 PCGF2 UBE2Z FBXO30 RNF185 USP20 OTUD1 UBE2E2 UBFD1 USP49 UBAP2 ZNRF2 MARCHF4 FBXO10 MAGEA4 UBA7 ULK1 FAM110A USP51 UBA3 RNF145 GABARAPL2 TRAF3 RNF103 BIRC2 FBXO27 RAB40B FBXO38 RIOK3 ZNRF3 TRIM33 TRIM28 ZSWIM2 RING1 MAP1LC3B
Column: 41467_2025_59129_MOESM7_ESM.xlsx-Supplementary_data_5-Figure_4c_d_Genetic_Knock_Out_Screen_Day_3_GFP_high; 41467_2025_59129_MOESM11_ESM.xlsx-Figure_4c_d-Figure_4c-d

Genes (735): HECTD1 HERC6 RAF1 RNF121 TRAF5 RNF145 TRIM35 SUMO3 DET1 USP53 ZYG11B UBE2V1 USP17L10 VPS18 PSMB6 MAGEA1 CDC20 ATG7 MEX3C UBE2QL1 PSMB9 FBXO21 GSK3A UBE2V2 CYLD SLC10A4 CNOT4 BABAM2 JOSD2 DTX1 RNF138 SENP5 DTX3L SOCS4 LRRC41 DTX4 CUL4B PSMA4 FBXL16 SENP7 MYSM1 FEM1A ZYG11A UFSP1 UFC1 ZMYND11 UBR3 FBXL2 TRIM54 SHPRH OPTN USP43 CDC16 ASB8 UBL5 ATG14 ANAPC10 RNF144A CBLC CUEDC2 AKTIP WSB2 GABARAP TNFAIP3 ATG9A PSMA5 OTULIN TAF1D USP34 PSMB2 MAGEL2 FADS1 MARCHF7 HECTD3 RNF152 CBL RNF169 DDB2 BIRC3 UHRF1 SPSB2 PSMA8 MALT1 PIAS2 PEX2 PARP11 MARCHF2 USP42 DDB1 FYCO1 TRIM6-TRIM34 MAN1B1 FBXO42 RNF122 FBXL7 UBE2T FBXL17 UBE2R2 FBXL5 USP30 TBL1X PJA2 TRIM11 SPOP ASB9 RB1CC1 RNF25 G2E3 UBA7 ULK1 FBXL15 RNF167 ZFAND3 USP31 ATG4C COPS5 USP49 DDA1 TRIM21 ATG5 MARCHF8 MDM2 UBA6 USP39 CDK1 MAPK15 RSPRY1 RNF39 KLHL12 BAP1 BRCA1 HUWE1 BAZ1A SHH UBXN4 UBA1 BRAP TRIM39 AREL1 FBXO44 UBE2J1 MAP3K1 ATG16L2 CGRRF1 RNF13 SMURF1 TRIM55 WWP2 FBXL14 FRK PSMD4 DPF2 RLIM WWP1 ASB7 PCGF6 UBE2E1 TRIM38 MAGEB4 DCUN1D2 COP1 ARIH2 TRAF3 ANAPC7 ZFYVE19 FBXO3 FBXO34 RBX1 FBXO15 RNF146 MAGEB2 ATRX SENP2 SAE1 CCNF NEURL2 EPN2 ASB14 USP54 FBXW2 USP38 CDCA3 TAX1BP1 NFX1 MIB1 RNF141 CHFR MAGEF1 FBXO31 TRIM42 GLMN RNF135 MAGED1 OTUB2 ATG101 ASPSCR1 TRAIP ASB16 RNF149 EIF3H RNF103 PLK4 RNF183 ANAPC11 BECN1 FBXW10 TBC1D25 KCTD8 SOCS7 ZNRF4 RNF185 KMT2C UBE4A ACSL6 OTUD5 TRIM10 ATG13 MIB2 PIAS1 CUL2 ZNF3 FBXO45 ASB1 ATG10 ZFAND6 UFD1 USP36 BAZ1B RNF6 FBXO38 RNF10 USP7 CBLB SENP3 WIPI2 ASB2 FBXO24 SUMO4 USP22 SOCS5 FBXO16 AMFR MDM4 BIRC6 RNF216 UBE2H ASB12 USP33 RAB40C SOCS1 TRIM63 TNIP1 CBLL1 USP25 RICTOR SOCS3 BIRC7 ASB6 USP29 UBXN7 HACE1 EPN1 MAGEB1 CUL3 NEDD4L CCT2 TRIM6 FBH1 STAMBP USP18 USP40 USP35 DZIP3 SIAH3 USP46 PSMA6 RBBP6 ATG2A UBE3D USP4 RC3H2 MTBP ASB5 ARIH1 CHMP3 TRIM7 VHL NBR1 MAGEA6 SUMO2 MAGEA8 UBD RABGEF1 ATG4D CALR PSMB4 LONRF1 RNF125 SKP2 SMURF2 MAGEB3 ETFA BIRC2 MARCHF5 OTUD7A MARCHF1 MAGEA4 ATG16L1 RNF130 UBA5 FBXW11 USP27X MTAP UBE2Q1 NHLRC1 UBFD1 CBX8 FAF1 FUNDC1 COPS6 UBE2A RNF44 USP48 PRPF8 DTL UBE2B DPF1 HERC2 TOPORS UBE2G2 GAN UBE3B UFSP2 TRIM27 RNF133 PSMD14 PSMB3 UBE2I UBE2E3 ZSWIM2 KDM2B HERC3 UBE2O BARD1 LMO7 UBR5 BTRC UBE3C RNF41 TNIP3 SH3RF1 USP12 PLK5 UBR1 RNF8 N4BP1 UBE2D1 RNF2 MUL1 UBE2K CUL9 USP50 WIPI1 NSFL1C FBXO27 RNF26 DCAF1 UBXN6 RNF11 RNF166 TRIM68 UBA2 FBXO11 SENP6 RNF217 MTOR RNF14 UBAP2 CLTC USP16 FBXO5 TRIM2 ATG3 ZNRF1 OTUD6B VCPIP1 EDEM1 TNIP2 TRAF7 PELI1 LNX1 SPSB1 HLTF UBE2S DTX2 FBXW5 HECTD2 UCHL5 USP2 CDC34 MKRN1 UBE4B USP28 UBE2J2 PIAS3 PRKN UBE2Q2 RAG1 OTUB1 FBXW4 E4F1 FBXO33 SOCS2 BRCC3 PRPF19 FBXL13 STAMBPL1 ATG2B TRIM45 UBL7 KCMF1 UBE2E2 GABARAPL2 USP14 RNF19A CUL5 MAP1LC3A TRIM33 TP53INP2 SOCS6 TRAF2 UBAP1 RNF170 TRIM23 PHRF1 MPI TRIM8 UBR4 SPSB4 XIAP AUP1 FBXO40 CTNNB1 LNX2 HIPK2 SLC2A12 USP37 UBE2W SENP8 PLK3 FZR1 SYVN1 DCAF15 TRIM46 TRAF6 WSB1 ANAPC2 ASB17 FBXO36 KLHL20 USP19 FBXL12 USP26 TBC1D1 ASB18 TRIP12 ANAPC1 PIAS4 TRIM13 MID1 RNF31 HERC4 RAB40B KLHL36 PSMB5 ASB11 FBXO22 NSMCE2 MAGED2 PSMA2 TRAF4 FBXO28 TRIM26 USP5 FBXO6 CDC26 BTBD1 PHF7 FBXO25 MGRN1 RNF20 FBXO41 MAFK UBE2G1 PEX10 USPL1 INPP5A USP47 FBXO2 ASB13 FBXW8 RNF4 MYLIP UBE2L6 USP45 NSD3 PCGF3 USP10 RNF115 ANAPC5 CAND1 VPS41 USP13 SHARPIN TBC1D5 FBXO9 MED8 FBXO46 ZC3HC1 PSMA3 ATG9B ATE1 TOLLIP PCGF2 RNF220 FAM110A UBE2F UBE2C TBL1XR1 ANAPC13 CUL1 TRIM3 UBR2 HECW2 MID2 MAGEA10 ANKIB1 SH3RF2 FBXW7 PNPLA2 LONRF3 MYCBP2 HECW1 STUB1 CDK2 SKP1 PAK6 USP9X FBXL6 UEVLD RCHY1 DNAJB2 TRIM24 CUL4A ZNRF2 RNF139 FEM1B UBE2D3 FBXO7 ANAPC4 RNF126 ITCH PML UBE2D2 VPS8 MKRN3 FBXO8 MNAT1 OTUD1 USP15 RNF181 SUGT1 DVL2 UCHL1 ASB15 FBXO17 FBXL8 MAGEA3 FBXL3 PAN2 RFFL RNF182 CACYBP RNF24 ENC1 RING1 MAP1LC3B PLK2 CDC23 CUL7 MPND RAPSN NOSIP USP3 ZNRF3 SENP1 RANBP2 FANCL UBR7 TRIM32 FBXL20 OTUD7B SIAH1 GCLC UBA3 PDZRN3 RNF111 TRIM41 WDR5B FUS ATG4B TTC3 UCHL3 NAE1 DCST1 RNF114 RNF144B PSMB10 ELOC TATDN1 RNF128 PEX12 SPSB3 RNF40 EIF3F OTUD6A FBXO30 KLHL13 HERC1 RNF186 UBOX5 TPT1 YOD1 GSK3B USP20 RNF168 OTUD4 UNK UBE2Z RNF5 USP24 ZFPL1 TSG101 UBE2L3 USP8 FBXO32 KLHL9 UBE2U FBXO10 PSMA7 UHRF2 PSMA1 PSMB7 TRIM25 PDZRN4 ATXN3 GGA1 LRSAM1 TP53INP1 MARCHF6 NEDD4 RASD2 RIT1 TRIM9 MRPL49 SQSTM1 USP21 RIOK3 RBCK1 RNF34 UBXN1 PPIL2 UBE2D4 TRIM56 MAGEH1 COMMD3-BMI1 USP32 TRIM62 USP1 IKBKG TRIM28 RNF32 CBX4 GXYLT2 VPS11 USP51 MARCHF4 NDN FBXO4 RAD23A CACUL1 STBD1 ASB4 CAND2 ATG12 TRIM36 NEDD8 FBXO43 RNF123 IRF9 MARCHF11 OTUD3 CHD6 UBE2M RAD18 UBE3A UBAC1 RAD23B USP11 RNF38 SPOPL ART1 PSMB11 TRIM17 PSMB8 P4HB CISH PJA1 SIAH2 GPT2 BNIP3L USP9Y PSMB1 MAGEE1 PSMD7 ZRANB1 KDM2A OTULINL RNF7 RNF150 HDAC6 GABARAPL1 RNF19B PLK1 FBXL4
Column: 41467_2025_59129_MOESM7_ESM.xlsx-Supplementary_data_5i-Figure_4c_d_Genetic_Knock_Out_Screen_Day_6_GFP_high; 41467_2025_59129_MOESM11_ESM.xlsx-Supplementary_figure_5b-Supplementary_figure_5b

Genes (724): FBXO31 PML ANKIB1 PSMA7 SUMO2 USP50 FBXL14 GABARAP SPOP PSMB4 CUL9 RNF39 UBL7 SOCS1 MAGEF1 ASB1 TPT1 JOSD2 GABARAPL1 MTBP FRK RNF166 USP48 USP46 USP39 BTRC HERC3 SPSB1 USP3 UFSP1 SIAH2 UEVLD WIPI1 GABARAPL2 DZIP3 SQSTM1 TRIM41 FBXO28 ATG16L1 PSMB7 RNF167 TRIM35 UBE2S BIRC2 FBXO44 PSMD14 RNF8 UBE2G1 FBXL15 USP1 PLK3 KLHL9 KLHL36 EIF3H TRAF2 PIAS1 ZC3HC1 UBE2E2 UBE2I PSMA5 FBXO32 MKRN1 UBE2D3 UBE2A TOLLIP RAD23B FBXO2 MAGEA3 NDN OTUD6B UBR1 MARCHF2 USP49 USP37 CDC26 PRPF8 ZMYND11 USP11 UBE2M DCAF1 ZFPL1 PAK6 HUWE1 CBX8 RIT1 FAF1 ATG5 IKBKG ELOC USP30 GAN OTUD5 HERC6 FEM1B RNF34 RNF169 BAP1 FBXL16 FBXL7 TRIM21 MDM4 SENP5 TRIM54 SOCS6 MAGEB3 SPSB3 TRIM55 TTC3 ATG16L2 UBE3C UBA5 WSB1 TRIM7 UBE2Q1 UBE2D1 MAP1LC3A ASB14 FAM110A BRCC3 FBXW2 PSMA2 RB1CC1 USP2 TBC1D1 ZYG11B FZR1 BARD1 G2E3 TRIM39 ASB18 FUNDC1 SAE1 HACE1 UBR2 FBXO10 ATG13 TRIM11 PSMB11 RBX1 ATG9B ZNRF2 TBC1D5 USP4 DPF1 SOCS5 BNIP3L USP51 NFX1 HECTD3 RIOK3 UBFD1 RNF11 RNF141 FBXL4 RNF183 MARCHF11 USP24 ASB5 SKP2 UBR7 ANAPC13 UBE2F ART1 FBXL3 UBE2R2 BIRC7 RNF168 UBE2E3 RAD18 FBXO8 FBXO34 RAF1 ATG2B LMO7 CUEDC2 MAGEE1 HDAC6 TNIP2 RNF126 CBLL1 ASB17 USP21 KDM2B HERC2 UBE2B COPS5 UBE2V2 UBR4 RNF32 TRAF7 PSMB1 RASD2 PJA1 TAX1BP1 USP35 ZFAND6 USP9X TRAF6 RBCK1 UBE2L3 RNF4 RNF133 N4BP1 NOSIP MAGEA1 UFD1 DPF2 ASB13 FANCL FBXO40 NSMCE2 ATG7 USP22 AREL1 TP53INP2 CUL2 UHRF1 PELI1 TSG101 UBXN7 RNF5 YOD1 SENP7 MKRN3 CAND1 FBXO45 BRCA1 USP9Y RNF13 UBE2V1 FBXL5 UBAP2 STBD1 OTUD4 USP12 RNF130 USP54 RNF135 USP27X CBL ZFAND3 UNK RNF19B VHL NAE1 STAMBP UBE2O PSMA6 FBXO24 PSMB9 PDZRN4 UBAC1 NBR1 RNF38 UBE2E1 HERC1 KLHL20 RNF216 KMT2C ATG10 CACUL1 PCGF3 TRIM68 ATG4B NEDD8 XIAP PSMB3 ATG12 RLIM SOCS4 FBXO17 EBP CDK2 DCST1 UBXN6 ZNRF1 AUP1 ZYG11A MAGEB2 UCHL5 RNF111 SIAH3 UBR5 FBXO38 FBXO21 MARCHF7 USP10 PCGF6 FBXO30 RNF122 PLK1 HECW1 UBE2U IRF9 RC3H2 MAP1LC3B USP36 NSD3 DTX2 UBE2J2 CNOT4 RCHY1 VCPIP1 USP20 EDEM1 DTX1 OTUD3 RNF123 CDC34 AKTIP RNF138 ASB9 ANAPC7 USP32 UBE2Z ATG2A RNF10 GGA1 RNF128 FBXO33 CALR UCHL1 FBXL20 FBXW5 CUL4A DTX3L SH3RF2 ATXN3 ATG3 UBE2G2 UBE2H PDZRN3 VPS18 ATG14 TNFAIP3 TOPORS UBA1 MYLIP KLHL12 UBE2QL1 LNX2 EPN2 USP13 ASB7 FBXL12 ASB8 DNAJB2 RNF144A ANAPC10 ANAPC1 PSMA8 TRIM33 UBOX5 FBXO22 SOCS3 ATG9A TRIM6-TRIM34 TRIM36 HERC4 TRIM25 TRIP12 USP33 CDCA3 RNF7 MARCHF5 TRIM26 CAND2 CHD6 STUB1 CDC23 PEX12 MARCHF8 MTOR SHPRH MAGED2 TRIM23 DCAF15 TBC1D25 UHRF2 DET1 LONRF1 USP42 SENP3 OTUB2 FBXO3 PSMD7 ANAPC4 RNF19A RABGEF1 HLTF MPND EPN1 AMFR SMURF1 COMMD3-BMI1 OTUB1 MDM2 RNF20 RNF25 FBXO16 OTULINL BABAM2 PLK5 TRAF3 MNAT1 FUS NSFL1C CGRRF1 ASB2 USP43 CBLB CUL1 SPSB4 TBL1XR1 OTULIN RNF115 RAD23A DTL UBD USP18 BAZ1B ATG101 KDM2A BIRC3 UBXN1 HECW2 RNF114 UBA3 CISH RFFL MUL1 ASB11 UBA6 MAGEB1 SUMO3 UBE2L6 SHH CYLD GSK3B USP14 FBXL13 ASB4 FYCO1 ASB6 RNF14 CTNNB1 LRSAM1 MPI MID1 EIF3F ASB12 FBXO42 SKP1 RNF40 SENP6 TRIM46 FBXO25 SH3RF1 TRIM42 TRIM6 PIAS3 MARCHF6 UBL5 NHLRC1 ENC1 KLHL13 ATG4C RNF2 MAGEA8 SENP2 UBE2K USP47 PHF7 RNF26 ANAPC5 FBXW8 TRIM10 PSMB5 MAGED1 ZNRF4 ASPSCR1 TRIM2 TRIM8 UFC1 USP19 TNIP3 TBL1X USP29 USP45 RNF24 CUL5 TNIP1 SENP1 SHARPIN ARIH2 RNF6 UBE2D4 SPSB2 FBXW11 TRIM24 MID2 USP34 TAF1D CDC16 FBXL6 MAGEA10 OPTN MIB1 PSMA4 RNF149 RNF182 FEM1A PRPF19 USP5 FBXO27 ARIH1 RNF144B VPS41 FBXL17 CDC20 E4F1 PSMB10 CHMP3 WWP1 ANAPC2 NEURL2 RNF217 FADS1 MAGEB4 PLK2 RAG1 PIAS2 TP53INP1 CBX4 RNF41 FBXO4 TRAIP WSB2 FBXO5 RING1 TRIM32 GSK3A UBXN4 FBXO15 TRIM62 UBE3D BECN1 RNF150 BIRC6 FBXO7 SIAH1 UFSP2 PSMA3 ATRX USP7 ULK1 SPOPL WDR5B MAN1B1 USP53 RAB40C MEX3C CHFR TRIM45 RNF152 MARCHF4 TRIM27 OTUD6A RNF181 WIPI2 GLMN TRIM56 ZRANB1 ASB16 PHRF1 RBBP6 RSPRY1 UBE4B HIPK2 CUL3 COPS6 SUMO4 SUGT1 CBLC TRAF5 FBXO41 LNX1 TRIM13 UBE2T RNF170 NEDD4L SOCS2 CUL4B KCMF1 UBE2Q2 USP28 FBXO6 VPS8 PSMB6 TRAF4 ANAPC11 TRIM17 ZFYVE19 PLK4 USP38 ATG4D ATE1 FBXL2 USPL1 OTUD7B MAGEA4 PIAS4 PPIL2 ASB15 UBAP1 ITCH USP16 USP31 UBE2D2 MAGEL2 LONRF3 MAP3K1 UBE4A RNF121 FBXO9 TRIM9 PJA2 MYSM1 CCNF DDB1 MYCBP2 RICTOR RNF146 PRKN SOCS7 DDB2 USP26 RNF44 RNF185 RNF31 FBXW7 COP1 BRAP UBR3 TATDN1 PCGF2 USP40 PEX10 OTUD7A CACYBP DVL2 WWP2 FBXL8 DCUN1D2 MAGEA6 MED8 RANBP2 PAN2 FBXO43 FBH1 MIB2 UBA7 MALT1 FBXO36 FBXW4 RAB40B USP8 UBE2W FBXO11 STAMBPL1 MAPK15 PSMA1 PSMB2 VPS11 TRIM38 SYVN1 SMURF2 FBXW10 DDA1 LRRC41 SENP8 UBE2J1 TRIM3 PSMD4 RNF125 MAGEH1 USP25 HECTD2 UBE3B PSMB8 PEX2 OTUD1 NEDD4 ZNRF3 USP15 RNF145 MARCHF1 ZSWIM2 GCLC RNF186 RAPSN CUL7 MGRN1 UBE2C UBA2 BTBD1 UBE3A MTAP HECTD1 DTX4 FBXO46 USP17L10 TRIM63 CDK1 PARP11 TRIM28 CLTC RNF220 BAZ1A RNF103 UCHL3 MAFK RNF139 MRPL49
Column: 41467_2025_59129_MOESM7_ESM.xlsx-Supplementary_data_5ii-Supplementary_figure_5b_Genetic_Knock_Out_Screen_Day_3_mCherry_high; 41467_2025_59129_MOESM7_ESM.xlsx-Supplementary_data_5iii-Extended_Data_Figure_5b_Genetic_Knock_Out_Screen_Day_6_mCherry_high

Paper: PMC12022042
